Source: Rummagene, which extracts columns of genes from supplementary tables. Genes are given as human symbols even where the study used another organism, and not in the table's order.

Genes (19): ALDH1A1 CCR7 CD28 CD44 CD69 CD8A CTLA4 CXCR3 ENTPD1 HAVCR2 HNF1A ITGAE LAG3 NGFR POU5F1 PTPRC RUNX3 SELL TOX
Column: KONI_A_2595360_SM6970.pdf-0-Antigen

Paper: PMC12688247
